Source: Rummagene, which extracts columns of genes from supplementary tables. Genes are given as human symbols even where the study used another organism, and not in the table's order.

Genes (21): FLNC, ACADM, TPM3, FRMD3, MYH7, APBB2, FHL1, CACNA1S, NDUFV2, CLCN1, ATP1A1, ANKRD1, ATF3, CAMTA2, MYL3, CAPN3, SLC8A2, PDE4B, CRYAB, GDNF, TNNT1
Column: 12864_2025_12063_MOESM4_ESM.docx-0-Gene_name

Paper: PMC12482748
